Paper: PMC11910630
Gene lists read by software from the paper's tables and supplementary files (Rummagene). Names were converted to human gene symbols, whatever the organism studied; row order is not kept.

Column: 41467_2025_57744_MOESM1_ESM.pdf-17-STUB1_DT
Genes (66): CNIH2, ZNF175, PTPRU, PMP22, ZBTB6, CFAP43, CAND2, SH3D19, REPS2, MINAR1, PTGES3L, PEX5L, KCNN3, ANO5, KCTD15, ACTL6B, DOCK6, ACTL9, MITF, STON2, CYS1, MC5R, RNF182, NEXMIF, KIT, C10orf67, SYT3, PROS1, NUDT11, IGSF6, CXCL17, CUEDC1, ACTL7A, MID2, NECTIN2, CALB1, KLHL15, CDH1, SH2D4B, ARHGAP39, EFCAB8, TAS2R31, RAB42, CNKSR3, FCHO2, PLK2, HCAR3, FANK1, NCR3LG1, CD276, ELFN2, WASF3, ITGA2B, ASAP3, ANTXR1, SPI1, IQANK1, IQSEC2, DUSP19, PLP1, RPRM, LHFPL2, APBB2, WNT3, ADPRHL1, MMP9

Column: 41467_2025_57744_MOESM1_ESM.pdf-46-Mouse_Antibody
Genes (9): IL4, CD44, CD4, IL10, TNF, IL2, IL17A, SELL, FOXP3

Column: 41467_2025_57744_MOESM3_ESM.xlsx-Supplementary_Data_1-Unnamed_8
Genes (158): MEIS3, ENPP5, TSLP, IQSEC2, WFDC2, SERF1A, ACTL6B, TMEM82, SATB2, ASCL5, PTPRU, PLP1, HCAR3, SPI1, KCNIP4, RUBCNL, SLC25A52, ELFN2, MMP9, SH3D19, OR2I1, NCR3LG1, ACTA1, CXCL17, MITF, WNT3, THNSL2, CNKSR3, SH2D4B, STARD6, HEY1, CUEDC1, OPN1SW, CYS1, WASF3, PTGES3L, SH3RF2, PEX5L, CYBB, CALB1, WDR38, LAMA3, TPD52L1, APBB2, ESRRB, MID2, CSDC2, CNIH2, HSPG2, LHFPL4, EVC, ADPRHL1, TMEM158, MALL, SHH, FCHO2, DUSP19, SPTBN2, CYGB, VPREB3, JPH1, APOD, RFPL2, ZNF442, CDH1, PROS1, ZNF175, SLC17A7, FAM151B, MC5R, SLC16A2, SLC7A7, TBC1D12, SLC16A8, EFNA2, MPP3, CRACD, AMOT, ZNF423, KCTD15, RPRM, REPS2, RNF217, EFCAB8, CNBD2, SYT3, MERTK, CXCR2, CFAP43, PAQR5, PLK2, KLHL15, MINAR1, OBSL1, STON2, ENPP1, IQANK1, NEXMIF, TTC39A, LONRF2, IL23R, IL19, CHRM3, SPMIP8, RTN4RL1, ACTL7A, C10orf67, ANO5, NUDT11, FSCN2, IGSF6, ARHGAP39, CIBAR2, RNF17, TAS2R31, PCDHGB2, CAND2, SLC7A11, CD276, UNC13A, LIPJ, NDNF, FAM9C, GLI2, HPGDS, ASCL1, ACTL9, LHFPL2, KIT, KCNN3, DOCK6, PTGS2, LDB3, CCL17, PLSCR2, FGR, ITGA2B, ZP1, C19orf84, MGARP, GOLGA6L7, PMP22, SYBU, VSTM2L, OCSTAMP, TNFRSF13B, TULP1, ASAP3, GCNT4, TCERG1L, SOWAHA, RNF182, FANK1, ZBTB6, NECTIN2, MEIS1, RAB42, ANTXR1

Column: 41467_2025_57744_MOESM4_ESM.xlsx-Supplementary_Data_2-Unnamed_8
Genes (259): DPF3, HBB, TUB, FSCN3, MCMDC2, TXNDC16, PNMT, CA14, UTS2R, SLC26A5, MERTK, GPR176, HBG2, CALCRL, OBSL1, GPR156, PCDHGA12, ATP4A, IGSF6, LIFR, ZNF578, GPR22, SPATA31H1, CREB3L1, ALOX12B, DYNC1I1, FGF23, WNT3, EMP2, P2RY1, DRP2, FUT2, ZNF33B, SPATA17, PGLYRP1, ANKRD18A, ITGAX, NR0B2, ELOB, FGF16, BDH2, BATF2, ADAM12, UNC5C, CXCR6, IL22, ADM, GAS7, TSPAN12, DQX1, CDKL3, GIGYF1, DRD4, PRTFDC1, ME1, HAP1, MGARP, C1orf115, NYAP2, IL17REL, BEST1, ADAMTS14, C11orf65, CLEC4A, GLI3, NXPH4, MITF, ALPL, C4BPB, FMO4, CLEC18C, ACTL7A, SH3D19, FCRLB, SMAD9, NPIPB6, SLC30A2, DCAF12L2, CMSS1, FBXO17, FGF9, SNX29, IL13RA1, FCER2, CCDC152, CSF2RB, MEIS1, C20orf202, PZP, GPR150, CXCL17, PLTP, ERICH6, FNDC9, ARHGAP6, ENPP5, SMIM45, USP43, GPR101, LRRC7, ZNF609, F10, SPAG6, RUBCNL, MEIS3, DPYSL5, SLC12A1, XNDC1N, RFX4, TTC9B, HEYL, RASD2, WFDC3, CPED1, MCF2, CRACD, SSC5D, ARHGEF38, SNCG, NFAM1, RBM27, GAB1, DRC11, KMT5A, NKAIN1, PLET1, ADAP2, ZNF467, LMTK3, CATSPERB, ZFP14, DNAJB7, ADGRG2, HES2, ZP1, SLC16A8, PCYT1B, EXOSC5, CA9, HSD11B1, CCR2, PKIB, INSYN2A, BIRC7, COL12A1, H1-1, EFNA2, MASP2, DOK6, DDX39A, KBTBD3, ALDH8A1, CLMB, STC2, DEPDC4, PTCHD3, ROR1, SCN2A, HEY1, HCRTR1, SIRT4, RNF151, APOC1, ST3GAL6, RPAP1, RGS5, GNRH2, RNF182, SBSPON, PLAC8L1, IGDCC4, MLC1, KCP, COL8A2, MARK1, GAREM1, CILP2, ZNF285, PCP4L1, ELFN1, VSTM4, LSMEM1, FILIP1, NEXMIF, MYO7B, ESYT3, ATP8A2, SMARCA1, SPI1, C6orf132, C6orf163, MYLK, CPNE1, RET, COL7A1, SATL1, H3-3B, CNBD2, UBTD2, CDK10, ZFYVE19, SPDYE17, TMEM151B, RCOR2, GLIPR1L1, RHOBTB1, PRR15L, SDC3, TIPRL, PCDHGB2, CACNG8, TMEM86A, FAM171B, NDNF, HTR6, BMP8A, ZNF883, STYK1, PAPSS2, TFAP2E, NUTM2E, ERMN, TMC5, SLC23A1, CCR5, POU5F1, CUEDC1, MINAR1, JPH4, CREB3, VLDLR, SLX1B, KCNQ2, KRT81, CACNB4, GNPTAB, RNF175, GINS3, CCR8, ERBB3, EPHA2, CRYGS, KCNIP4, ODAD3, LYG1, IRGM, ORC5, RSPH1, TSLP, CCDC102B, RGS13, GREB1L, GPR143, SLC4A4, ZNF254, SPOCK1, SCRG1, NRCAM, BUD31
